Paper: PMC10326370
Source: Rummagene, which extracts columns of genes from supplementary tables. Genes are given as human symbols even where the study used another organism, and not in the table's order.

Column: mmc4.xlsx-Chip-IP_directDIA_UniProt-Genes
Caption: patient. Again, immunopeptidome from canonical and non-canonical sources were identified (Figures S3 and S4; **Table S5**)  Table S5. MS-based identifications of HLA-I peptide immunoaffinity purified from a liver metastasis of malignant melanoma tissues with the chip-IP method, related to STAR MethodsData were analyzed with direct DIA against the UniProt reference and with hybrid DIA against the UniProt and nuORF references
Genes (1627): AAR2, AARS1, AARSD1, AATF, ABCA1, ABCF2, ABHD17B, ABL1, ABRAXAS2, ACAD9, ACAP1, ACBD3, ACCSL, ACLY, ACOX1, ACSL3, ACSL4, ACTB, ACTN1, ACTR2, ACTR3, ACTR8, ADAM10, ADAR, ADAT2, ADCK5, ADIPOR1, ADNP, AEBP1, AFAP1L1, AFF4, AGPS, AHCTF1, AHI1, AHNAK, AHR, AKAP11, AKAP12, AKAP13, AKAP6, AKAP9, AKIRIN2, AKNA, AKR1A1, ALDH1A3, ALDH1L1, ALKBH5, ALPK1, ALYREF, AMOT, ANAPC16, ANKFY1, ANKHD1, ANKLE2, ANKRD17, ANKRD40, ANKRD45, ANKS1A, ANO6, ANXA1, ANXA2, ANXA4, ANXA5, AP2A1, AP5M1, APEX1, API5, APMAP, APOE, APOL1, APP, APPBP2, APPL2, ARHGAP45, ARHGDIB, ARHGEF1, ARHGEF10, ARHGEF11, ARHGEF2, ARHGEF6, ARID1A, ARID3A, ARID5B, ARK2N, ARL1, ARL4D, ARL6IP5, ARMC6, ARMCX1, ARPC2, ARPC4, ARPIN, ARRDC4, ASAP2, ASB11, ASH2L, ASPM, ASXL1, ATAD2, ATF1, ATG4C, ATL2, ATN1, ATOH8, ATOSA, ATP1B1, ATP2A2, ATP5F1B, ATP5MC2, ATP5MG, ATP5MK, ATP6AP2, ATP6V1B2, ATP6V1E1, ATRN, ATXN2L, AZIN1, B3GAT3, BAAT, BAG3, BAG5, BAG6, BANP, BAP1, BAZ1A, BBLN, BBS10, BBS2, BBS4, BCAR3, BCL10, BDH2, BDP1, BIRC6, BLM, BLMH, BLOC1S6, BMP2K, BOD1L1, BORCS7, BPTF, BRAF, BRD2, BRD9, BSG, BUD23, C1D, C1QA, C1QBP, C1S, C2, CA14, CABYR, CAD, CADPS2, CALD1, CALML5, CALR, CAMK1, CAMKK2, CAMLG, CAP1, CAPNS1, CAPZA1, CAPZA2, CAPZB, CARMIL1, CARMIL2, CASC3, CASP2, CAT, CAVIN1, CAVIN3, CBFA2T3, CBX6, CC2D2A, CCAR2, CCDC12, CCDC91, CCL28, CCNDBP1, CCSER2, CCT2, CCT5, CCT6A, CCT7, CD163, CD163L1, CD180, CD2AP, CD2BP2, CD63, CD74, CD9, CD96, CDC50A, CDC73, CDK18, CDK5RAP2, CDKAL1, CDKN1C, CDYL, CEBPA, CEBPD, CELSR1, CEP15, CEP170, CEP170B, CEP350, CEP95, CFAP20, CFAP36, CFL2, CHAMP1, CHD1L, CHD4, CHD8, CHKA, CHL1, CHMP5, CHST10, CHST14, CHTF8, CIC, CIITA, CIRBP, CISH, CKAP2, CKAP4, CKAP5, CKS2, CLEC7A, CLIC1, CLIP1, CLN6, CLPTM1, CLTC, CMSS1, CNN3, CNOT1, CNOT8, CNOT9, CNP, CNPY4, COA6, COG1, COG4, COG6, COG8, COL25A1, COL6A3, COMMD2, COPA, COPB2, COPS6, COPS7A, COQ10B, CPNE1, CPQ, CPSF1, CPSF3, CRLS1, CRNKL1, CROCC, CRYZ, CSDE1, CSE1L, CSNK2A2, CSNK2B, CSRP1, CSTF1, CSTF2, CTH, CTHRC1, CTNNA1, CTNNB1, CTPS1, CTR9, CTSA, CTSD, CTSK, CTTN, CTTNBP2NL, CUL3, CUL7, CXCR3, CXXC1, CYBB, CYP27A1, CYP51A1, CYP7B1, CYTIP, DAAM1, DAB2, DAD1, DAPP1, DCAF13, DCAF7, DCAF8, DCD, DCLRE1B, DCPS, DCTN2, DCTN4, DCTN5, DCTN6, DCUN1D4, DCUN1D5, DDB1, DDIT4, DDX1, DDX20, DDX21, DDX24, DDX5, DDX50, DDX51, DEGS1, DEK, DENND1A, DENND2B, DENND3, DENND4B, DEPP1, DERA, DGKQ, DGKZ, DHCR24, DHODH, DHX15, DIAPH2, DIP2B, DLC1, DLGAP4, DMPK, DNAAF9, DNAJC17, DNAJC2, DNAJC7, DNAJC8, DNM1L, DNMT1, DNMT3A, DOCK11, DOCK2, DOCK4, DOCK7, DOK1, DPH1, DPP8, DPP9, DPYD, DSC1, DSN1, DTX3, DTX3L, DUS2, DUSP2, DUSP5, DUT, DYNC1H1, DYNC2H1, DYRK4, E2F4, ECHDC1, ECHDC3, EDEM2, EDNRB, EEA1, EED, EEF1G, EFTUD2, EGLN2, EHBP1L1, EHD2, EID2, EIF2AK1, EIF2AK2, EIF2B4, EIF2D, EIF3B, EIF3D, EIF3E, EIF3G, EIF3H, EIF3L, EIF4A1, EIF4A3, EIF4B, EIF4G1, EIF4G3, ELAVL1, ELF4, ELL, ELOB, ELP1, ELP6, EMC2, ENDOD1, ENPP2, ENY2, EPAS1, EPB41L2, EPHB4, EPRS1, ERBB3, ERCC4, ERCC5, ERGIC1, ERH, ERO1A, ERP44, ESF1, ESYT1, ETF1, ETFB, ETNK1, ETV5, EWSR1, EXOC3, EXOC4, EXOC7, EXOSC9, EZH1, EZH2, EZR, F13A1, F8A1, FABP5, FAF1, FAM111B, FAM120A, FAM120C, FAM167B, FAM168A, FAM50A, FAM78A, FAR1, FASN, FASTKD4, FAU, FBL, FBXL18, FBXL4, FBXO22, FBXO31, FBXO32, FBXO38, FBXO42, FCHO2, FCHSD2, FDPS, FERRY3, FES, FEZ1, FEZ2, FGD4, FHDC1, FICD, FIP1L1, FIRRM, FIS1, FKBP15, FKBP8, FKBP9, FLAD1, FLCN, FLII, FLNA, FLNB, FLOT1, FLOT2, FMN1, FMNL3, FN1, FNTA, FNTB, FOXJ3, FOXP1, FRA10AC1, FRMD4B, FRMD6, FRRS1, FRYL, FYTTD1, FZR1, G3BP2, G6PD, GAB1, GAK, GANAB, GAPDH, GAPVD1, GARNL3, GATAD2B, GBA1, GBE1, GBP4, GDI2, GEN1, GFPT1, GFPT2, GGCX, GHDC, GIGYF2, GIPC1, GLE1, GMNN, GMPS, GNAS, GNE, GNG5, GNL2, GNPAT, GNPTAB, GOLGA4, GOLGA7, GOLGB1, GPAM, GPD2, GPHN, GPR137B, GPR155, GPS1, GRK2, GSK3B, GSTK1, GTF2B, GTF2E1, GTF2F2, GTF2I, GTF3C1, GTPBP1, GTPBP6, GUCY1B1, H1-0, H1-10, H1-2, H1-4, H1-5, H2AC21, H4C1, HAT1, HAUS2, HAUS5, HBA1, HBB, HCK, HDAC7, HDGFL2, HDHD5, HDLBP, HEATR1, HEATR5A, HEATR5B, HECTD1, HELZ, HERC2, HERC3, HERPUD1, HES1, HIF1A, HIGD2A, HIP1R, HIPK1, HIRIP3, HK1, HKDC1, HLA-B, HLA-C, HLA-DMB, HLA-DPB1, HLA-DQB1, HLA-DRA, HMG20B, HMGA1, HMGN1, HMGN2, HMGN3, HMGN4, HMOX1, HNMT, HNRNPA0, HNRNPA2B1, HNRNPC, HNRNPK, HNRNPL, HNRNPLL, HNRNPM, HNRNPU, HNRNPUL1, HNRNPUL2, HP1BP3, HPGD, HPGDS, HPS4, HPS5, HRNR, HSD17B4, HSDL1, HSP90AA1, HSP90AB1, HSP90B1, HSPA4, HSPA5, HSPA8, HSPB1, HSPG2, IARS1, ID3, ID4, IDUA, IER2, IER5L, IFI16, IFI6, IFIH1, IFT122, IFT172, IFT38, IGSF6, IKZF1, IL27RA, IL2RG, IL32, IL4I1, IL6ST, ILF2, ILF3, IMPACT, IMPDH2, INCENP, INF2, ING3, INPP4B, INPP5B, INPP5D, INPP5F, INTS1, INTS7, INVS, IPMK, IPO7, IQGAP1, IREB2, IRF2BP1, IRF7, IRF9, ITGA1, ITGA2, ITGA7, ITGAL, ITGAV, ITGB2, ITPK1, ITPR1, ITPR2, ITPRID2, ITSN1, ITSN2, IVD, JAK1, JAK3, JMJD6, JUND, KANK2, KANSL3, KARS1, KAT7, KCNK15, KDM1A, KDM3A, KDM4A, KDM5D, KHDRBS3, KHNYN, KIF14, KIF22, KIF2A, KIF5B, KIRREL1, KLHDC10, KLHDC8B, KLHL11, KLHL15, KLHL2, KLHL21, KLHL22, KLHL24, KLHL27, KLHL5, KMT2E, KMT5A, KMT5B, KPNA2, KRT1, KRT10, KRT2, KRT9, KRTCAP2, KTN1, KYNU, LAMB2, LAMB3, LAMP1, LAMTOR2, LAPTM5, LATS2, LBR, LCA5, LCP1, LDHA, LDHB, LDHC, LEMD2, LEMD3, LENG1, LENG8, LGALS3, LGALS8, LGMN, LIMA1, LIN52, LIN7C, LMNA, LMNB1, LMNB2, LMO2, LMO7, LNPK, LNX2, LPXN, LRP1, LRPPRC, LRRC1, LRRC47, LRRC58, LRRC8D, LRSAM1, LSM8, LSP1, LYNX1, LYPLA1, LYST, LZTS1, LZTS3, MACF1, MAD1L1, MAD2L1, MAGEA1, MAGEA2, MAGEB1, MAGEC1, MAGEC2, MAGED2, MAN2B1, MAP2K7, MAP3K1, MAP4, MAP7D3, MAPK9, MAPKAPK2, MARCHF7, MAU2, MAVS, MBTPS1, MCM3, MCM3AP, MCM4, MCM5, MCMBP, MDN1, MED12, MED13, MED13L, MED25, MED26, MED27, MED7, MEF2C, MEFV, MERTK, MET, MEX3C, MFAP1, MFGE8, MGA, MGAT1, MGST3, MIA3, MIB2, MICAL2, MICU2, MID1, MID1IP1, MID2, MIDN, MIER3, MIIP, MIOS, MITF, MKLN1, MLIP, MMP15, MMP2, MMUT, MNDA, MORC2, MORF4L1, MPEG1, MPP1, MR1, MRPL2, MRPL33, MRPL36, MRPL55, MRPS12, MRPS33, MS4A1, MSANTD4, MSMO1, MTA2, MTCH1, MTCL2, MTM1, MTMR11, MTMR4, MTOR, MTPN, MTR, MTREX, MUL1, MVD, MX1, MXD4, MYCBP2, MYH9, MYLIP, MYO1B, MYO1C, MYO1D, MYO1G, MYO9A, MYOF, MYSM1, NAA15, NAA38, NAA50, NAAA, NACA, NAGK, NAIP, NATD1, NAV1, NAV2, NAXE, NBDY, NCAPD2, NCDN, NCOA4, NCOR1, NCOR2, NDN, NDUFAB1, NDUFB1, NDUFB5, NDUFB6, NDUFS1, NDUFS3, NEDD9, NEK6, NEK7, NELFB, NEMF, NEMP1, NES, NEXN, NF1, NFAT5, NFATC1, NFIL3, NFKB1, NFYC, NHSL1, NIBAN1, NIBAN2, NID1, NIP7, NIPBL, NKTR, NMI, NOL11, NOL7, NOL9, NONO, NOP16, NOP2, NOP53, NOP56, NPEPL1, NPL, NR1D1, NR3C2, NRDC, NSRP1, NTMT1, NUB1, NUBP2, NUCKS1, NUCLEOLIN, NUDT12, NUDT14, NUDT9, NUMA1, NUP133, NUP155, NUP160, NUP188, NUP210, NUP214, NUSAP1, NYNRIN, OAS1, OBSL1, ODF2, ODR4, OGA, OLFML2B, OS9, OSTM1, OTUB1, OXGR1, OXR1, P3H1, PACS1, PACSIN2, PAG1, PALLD, PALS1, PAQR8, PARP1, PARP12, PARP14, PARP4, PATZ1, PBRM1, PCBP1, PCBP2, PCDHGC3, PCNX1, PCYOX1, PCYT1A, PCYT2, PDCD11, PDCL, PDE10A, PDE4B, PDE4DIP, PDGFD, PDHB, PDLIM2, PDLIM5, PDS5A, PEAK1, PEG10, PES1, PFDN1, PFKFB2, PFKFB3, PFKFB4, PFKM, PHC1, PHF1, PHF10, PHF20, PHGDH, PHIP, PHLDA2, PHLDB1, PI4KA, PICALM, PIGK, PIGT, PIK3AP1, PIK3C2A, PIK3CD, PIK3CG, PIK3R1, PIK3R2, PIKFYVE, PLA2G4C, PLAA, PLCB2, PLCB3, PLCL1, PLCL2, PLEC, PLEKHA2, PLEKHA5, PLEKHB1, PLEKHG2, PLEKHG3, PLEKHO2, PLIN2, PLIN3, PLXNA1, PLXNB2, PLXND1, PMEL, PMM1, PMS2, PNO1, PNRC2, POGZ, POLD1, POLDIP3, POLR1A, POLR2A, POLR2B, POLR2E, POLR2J, POLR2M, POLR3C, POLR3GL, PON2, POU6F2, PPAN, PPARD, PPFIA4, PPIH, PPIL2, PPM1H, PPP1R12A, PPP1R15A, PPP1R37, PPP2R3C, PPP3R1, PPP6R3, PPWD1, PQBP1, PRELID1, PRKAR1A, PRKDC, PRMT1, PRMT2IP, PRNP, PRPF19, PRPF8, PRR12, PRRC2B, PRRC2C, PRRX1, PSMA4, PSMB10, PSMB4, PSMB6, PSMB7, PSMB8, PSMC1, PSMD11, PSMD12, PSMD13, PSMD2, PSMD3, PSMD4, PSME3, PSMG2, PSRC1, PTAR1, PTBP1, PTGES2, PTGIS, PTK2, PTK2B, PTK7, PTMA, PTPN14, PTPN23, PTPN6, PTPRZ1, PUM1, PUS1, PYCARD, QKI, QRICH1, QRSL1, QSOX1, RAB11FIP1, RAB3GAP1, RAB3GAP2, RABAC1, RABGAP1L, RABL3, RACGAP1, RALGAPB, RAN, RANBP2, RANBP9, RAPGEF2, RASA3, RASAL3, RASGRP1, RASSF1, RASSF3, RASSF4, RASSF5, RAVER1, RAVER2, RB1, RBL1, RBM17, RBM19, RBM22, RBM34, RBM38, RBM42, RBM47, RBM7, RBM8A, RCBTB2, RCL1, RCOR1, RECQL, RELB, RELL1, RESF1, REST, RFC1, RFC2, RGS1, RGS5, RHOA, RHOB, RHOF, RIF1, RIMKLB, RIN2, RING1, RLF, RLIM, RMDN1, RNF114, RNF115, RNF139, RNF145, RNF169, RNF20, RNF213, RNF216, RNF38, RNGTT, RNH1, RO60, ROGDI, RPAP3, RPF1, RPF2, RPL10, RPL10A, RPL13, RPL13A, RPL15, RPL17, RPL18, RPL21, RPL23A, RPL26, RPL27, RPL28, RPL31, RPL32, RPL35, RPL35A, RPL36, RPL37, RPL37A, RPL38, RPL39, RPL5, RPL6, RPL7, RPL7L1, RPL8, RPLP2, RPN1, RPN2, RPP30, RPRD1A, RPS11, RPS15, RPS16, RPS18, RPS19, RPS21, RPS23, RPS24, RPS25, RPS29, RPS3, RPS3A, RPS5, RPS6, RPS6KA1, RPS6KA3, RPS6KB1, RPS7, RPS8, RPTOR, RRBP1, RRM2, RRN3, RRP1B, RRP36, RTEL1, RUNX1, RUVBL2, RWDD1, S100A10, S100A6, S100A8, S100A9, SACK1D, SAP18, SAP30, SART3, SASH1, SASH3, SAXO6, SBDS, SBF1, SBF2, SCAND1, SCD, SCO1, SCP2, SCRN2, SDCBP, SDE2, SDK1, SEC16A, SEC22A, SEC22C, SEC23B, SEC24A, SEC31A, SEC62, SEH1L, SELENBP1, SEMA4C, SENP3, SEPTIN7, SEPTIN9, SERBP1, SERPINB9, SERPING1, SETD6, SETX, SF3A1, SF3A2, SF3B1, SF3B2, SF3B3, SF3B4, SF3B6, SHQ1, SHTN1, SIGLEC1, SIGLEC10, SIN3A, SINHCAF, SIPA1, SIRT7, SKA1, SKA2, SKAP1, SLAMF8, SLC16A4, SLC25A3, SLC26A2, SLC2A13, SLC35A4, SLC38A10, SLC39A7, SLC41A3, SLC45A2, SLC67A1, SLCO2B1, SLFN5, SLX4IP, SMARCA1, SMARCA2, SMARCA5, SMARCAD1, SMC1A, SMC2, SMC3, SMC4, SMC5, SMC6, SMCHD1, SMCR8, SMS, SMTN, SMU1, SNAP23, SNCA, SND1, SNRNP200, SNRPD3, SNTB1, SNTB2, SNU13, SNW1, SNX1, SNX11, SNX15, SNX2, SNX27, SNX5, SNX6, SOCS6, SOD3, SON, SORBS2, SORL1, SORT1, SOX10, SOX13, SP1, SP110, SPART, SPCS2, SPECC1L, SPTAN1, SPTBN1, SREBF1, SREBF2, SRGAP2, SRP54, SRPK1, SRPK2, SRPRA, SRPRB, SRPX, SRRM1, SRRM2, SRRT, SRXN1, SSR3, SSR4, SSU72, ST3GAL5, STAB1, STAG2, STAM2, STARD13, STAT1, STAT2, STAT3, STIM2, STK11IP, STK4, STMN1, STPG1, STRIP1, STX18, STXBP1, STXBP2, STXBP3, SUB1, SUMO2, SUPT16H, SUPT4H1, SUPT5H, SUZ12, SVIL, SYMPK, SYNE2, SYNE3, SYNGR1, SYNJ1, SYNM, SYNRG, SZRD1, SZT2, TADA1, TAF1C, TAF7, TANC1, TANK, TARS1, TASOR, TATDN1, TBC1D1, TBC1D10A, TBC1D15, TBC1D9B, TBCA, TBK1, TBL1X, TBL3, TBXAS1, TCAF1, TCEA1, TCF12, TCTN1, TDRD7, TEFM, TENT4A, TENT4B, TENT5A, TENT5B, TERF2IP, TFRC, TGDS, TGIF2, TGM2, THOC2, TIMCC, TJP1, TJP2, TKT, TLN1, TMC6, TMC8, TMED9, TMEM102, TMEM126B, TMEM140, TMEM214, TMEM248, TMEM260, TMSB10, TMX2, TMX3, TNFAIP1, TNFSF10, TNKS, TNKS2, TNPO3, TNS1, TNS2, TNS3, TOMM5, TOMM7, TOP1, TOP2A, TOP2B, TOPBP1, TOR1AIP1, TP53BP1, TP53BP2, TPP1, TPR, TRADD, TRAF3IP3, TRAPPC10, TRAPPC12, TRAPPC3, TRAPPC4, TRAPPC5, TRAPPC9, TRIM13, TRIM2, TRIM22, TRIM28, TRIM63, TRIP12, TRIP4, TRIP6, TRMO, TRMT1L, TRO, TRPC4AP, TRPM2, TRRAP, TSC2, TSEN34, TSLIG3B, TSPYL2, TTC17, TTLL5, TUBA1A, TULP3, TUSC3, TWF1, TXNIP, TXNRD1, TYMS, TYW2, U2AF2, U2SURP, UBA1, UBA52, UBAP1, UBAP2L, UBASH3B, UBE2Q1, UBE2Z, UBL7, UBLCP1, UBR2, UBR4, UBR5, UBTF, UBXN2B, UBXN4, UCHL5, UGP2, UNC119B, UNC45A, UNC79, UPF1, UPF3A, UPP1, UQCRB, UQCRQ, UROD, USO1, USP11, USP28, USP4, USP48, USP5, USP9X, UTP11, UTP15, UTP20, UTRN, VAT1, VIM, VKORC1, VPS11, VPS13C, VPS16, VPS36, VPS39, VPS45, VPS4A, VPS4B, VPS50, VPS53, VPS72, VPS8, VRK3, VWA8, VWF, WAPL, WASHC4, WASL, WBP11, WDFY1, WDFY3, WDFY4, WDR11, WDR26, WDR3, WDR35, WDR36, WDR47, WDR75, WDR83OS, WIPF1, WIPF2, WIZ, WLS, WTAP, WWTR1, XBP1, XPO6, XPO7, XPR1, XRCC5, XRN1, XRN2, XYLB, YAF2, YEATS2, YLPM1, YTHDC1, YTHDF2, YWHAH, ZBTB9, ZC3H13, ZC3H3, ZC3H4, ZC3H7A, ZC3H7B, ZC3HAV1, ZCCHC14, ZDHHC24, ZEB2, ZFAND5, ZFP36L1, ZFP36L2, ZFYVE16, ZHX3, ZMIZ2, ZMPSTE24, ZMYM3, ZMYND11, ZMYND8, ZNF143, ZNF175, ZNF202, ZNF26, ZNF260, ZNF274, ZNF292, ZNF322, ZNF362, ZNF436, ZNF526, ZNF543, ZNF574, ZNF638, ZNF655, ZNF770, ZNF800, ZNF805, ZNFX1, ZNHIT3, ZPR1, ZSCAN25, ZSCAN32, ZSWIM7, ZW10
